Gene lists read by software from the paper's tables and supplementary files (Rummagene). Names were converted to human gene symbols, whatever the organism studied; row order is not kept.

Genes (14): ALK, ARHGEF10, ATM, BCL11A, BCL2L2, BMP4, FOXN3, FOXO1, ID4, LPAR3, MECOM, PFKP, SERPINB5, TOX
Column: v1.xml-Table_1-Gene

Genes (8): BBC3, DAPK1, FDFT1, IDH1, KLF6, MSMO1, MXD1, PER1
Column: v1.xml-Table_2-Gene

Genes (22): ABCA1, ADAMTS9, ARHGAP24, CAPN9, CD79A, DDR1, DMBT1, EPHA1, EPHA6, GADD45A, GPRC5D, HGF, IFIT1, IGFBP1, LTBR, MTSS1, MX2, RAB27B, RUNX1T1, SPARC, STYK1, TNFSF15
Column: v1.xml-Table_3-Gene

Paper: PMC13616678
